Paper: PMC3218947
Gene lists read by software from the paper's tables and supplementary files (Rummagene). Names were converted to human gene symbols, whatever the organism studied; row order is not kept.

Column: bcr2895.nxml--Sulfotransferase_gene
Caption: Flow cytometry analysis of the binding of the anti-CS-A mAb **2**  Correlation coefficients between P-selectin binding to cells and the expression of the sulfotransferases studiedCHST3CHST7CHST11CHST12CHST13CHST14CHST15
Genes (7): CHST11, CHST12, CHST13, CHST14, CHST15, CHST3, CHST7
